Source: Rummagene, which extracts columns of genes from supplementary tables. Genes are given as human symbols even where the study used another organism, and not in the table's order.

Genes (5): CD4, CD44, CD8A, PTPRC, SELL
Column: main.nxml-Table_1-Marker_Reagent

Paper: PMC11786769
